Gene lists read by software from the paper's tables and supplementary files (Rummagene). Names were converted to human gene symbols, whatever the organism studied; row order is not kept.

Genes (14): CDK13 CHD4 CNOT3 CSNK2A1 GNAI1 KCNQ3 KMT5B MSL3 PPM1D PUF60 QRICH1 SET TCF20 ZBTB18
Column: emss-78087.nxml--Gene
Caption: MSL3, PPM1D, PUF60, QRICH1, SET, SUV420H1, TCF20, and ZBTB18 (P < 5 x 10-7, **Table 1**)  Genes achieving genome-wide significant statistical evidence without previous compelling evidence for being developmental disorder genes. The numbers of unrelated individuals with independent de novo mutations (DNMs) are given for protein truncating variants (PTV) and missense variants. Counts of individuals in other cohorts are given in brackets if present. The P-value reported is the minimum P-value from the testing of the DDD dataset or the meta-analysis dataset. The subset providing the P-value is also listed. Mutations are considered clustered if the P-value from proximity clustering of DNMs is less than 0.01CDK13GNAI1CSNK2A1PPM1DCNOT3MSL3KCNQ3ZBTB18PUF60TCF20SUV420H1CHD4SETQRICH1

Genes (93): ADNP AHDC1 ALG13 ANKRD11 ARID1B ASXL1 ASXL3 AUTS2 BCL11A BRAF CASK CDK13 CDKL5 CERT1 CHAMP1 CHD2 CHD4 CHD8 CNKSR2 CNOT3 CREBBP CSNK2A1 CTCF CTNNB1 DDX3X DNM1 DYNC1H1 DYRK1A EEF1A2 EHMT1 EP300 FOXG1 FOXP1 GABRB3 GATAD2B GNAI1 GNAO1 GRIN2B HDAC8 HNRNPU IQSEC2 ITPR1 KANSL1 KAT6A KAT6B KCNH1 KCNQ2 KCNQ3 KDM5B KIF1A KMT2A KMT5B MECP2 MED13L MEF2C MSL3 MYT1L NAA10 NFIX NSD1 PACS1 PDHA1 POGZ PPM1D PPP2R1A PPP2R5D PTEN PTPN11 PUF60 PURA SATB2 SCN1A SCN2A SCN8A SET SETD5 SLC35A2 SLC6A1 SMAD4 SMARCA2 SMC1A STXBP1 SYNGAP1 TBL1XR1 TCF20 TCF4 TRIO UPF3B USP9X WAC WDR45 ZBTB18 ZC4H2
Column: NIHMS78087-supplement-Supp_Tables_1-4.xlsx-Supplementary_Table_3-Gene
Caption: or splicing sequence (mean of 1.95 DNMs per proband), while removing systematic erroneous calls (**Supplementary Table 1**)

Genes (145): ADAR ADNP AFG3L2 AHDC1 ANKH ANKRD11 ARHGAP31 ARID1A ARID1B ASXL1 ASXL3 AUTS2 BCOR BMP4 CAMTA1 CASK CD96 CDH15 CDKL5 CHAMP1 CHD2 CHD7 CHD8 COX7B CREBBP CTCF CTNNB1 DCX DDX3X DEAF1 DEPDC5 DNMT3A DYRK1A EBP EFTUD2 EHMT1 EP300 EXT1 EYA1 FGFR1 FLNA FOXC1 FOXG1 FOXP1 FOXP2 GABRA1 GATA6 GLI2 GLI3 GNAO1 GNAS GRIN2A GRIN2B HCCS HDAC4 HDAC8 HESX1 HNF1B HNRNPU IGF1R IKBKG ITPR1 KANSL1 KAT6A KCNA2 KCNQ2 KDM6A KIF11 KRIT1 MECP2 MEF2C MNX1 MYCN NF1 NFIX NIPBL NKX2-1 NR2F1 NRXN1 NRXN2 NSD1 NSDHL OFD1 OTX2 PAFAH1B1 PAX2 PAX6 PAX8 PDCD10 PDHA1 PHF21A POGZ PORCN PRRT2 PTCH1 PTEN PURA RAD21 RAD51 RAI1 ROR2 SALL1 SATB2 SCN1A SCN1B SCN2A SCN8A SETBP1 SETD5 SF3B4 SHANK1 SHANK3 SHH SIX3 SLC2A1 SLC6A1 SMAD4 SMARCA2 SMARCA4 SMARCB1 SNRPB SOX10 SOX2 SOX5 SPRED1 STX1B STXBP1 SYNGAP1 TBL1XR1 TBR1 TBX1 TCF4 TCOF1 TGIF1 THAP1 THRA TP63 TSC1 TSC2 TUBA1A TWIST1 WDR45 YAP1 ZEB2 ZIC2
Column: NIHMS78087-supplement-Supp_Tables_1-4.xlsx-Supplementary_Table_4-HGNC_symbol
Caption: or splicing sequence (mean of 1.95 DNMs per proband), while removing systematic erroneous calls (**Supplementary Table 1**)

Paper: PMC6016744
